Source: Rummagene, which extracts columns of genes from supplementary tables. Genes are given as human symbols even where the study used another organism, and not in the table's order.

Genes (7): CXCL13 CXCL5 CCL2 CCL7 CXCL10 CCL1 CXCL11
Column: 12989_2022_Article_448.nxml--Gene_symbol
Caption: Table 3 shows the number of genes, among 20,17**4**  Description of chemokine genes related to ‘inflammatory response’ among 58 genes upregulated ≧ eightfoldInflammatory responseGO: 0006954CXCL5CXCL11CCL7CCL2CXCL13CCL1CCL9CXCL10CCL12

Paper: PMC8780717
